Paper: PMC10101230
Gene lists read by software from the paper's tables and supplementary files (Rummagene). Names were converted to human gene symbols, whatever the organism studied; row order is not kept.

Column: DataSheet_1.docx-2-Unnamed_0
Caption: greatest differences were seen for IL-2, IL-6, IL-10, TNF-α, IP-10 and G-CSF (all p<0.001, **Table S1**)  Click here for additional data file
Genes (12): CCL2, CHI3L1, CSF3, IL10, IL13, IL17A, IL18, IL2, IL33, IL4, IL5, IL6
